Paper: PMC5121583
Source: Rummagene, which extracts columns of genes from supplementary tables. Genes are given as human symbols even where the study used another organism, and not in the table's order.

Column: srep37450.nxml--De-regulated_gene
Caption: Based on upstream regulator analyses suggested by IPA (**Table 3**)  A list of the significant upstream regulatorsSTAT5ANFkB (complex)MAP3K14PSMB9TNF
Genes (20): ANKRD55, CD14, CLDN23, DRC9, EGLN3, FEZ1, FOLR3, GBP6, GDF15, HTRA4, IL22, IL26, LRRC25, RAB7B, SDK2, SPARC, TM4SF1, TMPRSS3, UBD, XYLT1

Column: srep37450.nxml--Biological_pathways
Caption: Based on upstream regulator analyses suggested by IPA (**Table 3**)  A list of the significant upstream regulatorsSTAT5ANFkB (complex)MAP3K14PSMB9TNF
Genes (13): ASL, ASS1, FAS, HLA-A, IL15RA, IL2RA, IL2RG, LTA, NFKB1, NFKB2, SLC25A4, TANK, TRAF1
